Gene lists read by software from the paper's tables and supplementary files (Rummagene). Names were converted to human gene symbols, whatever the organism studied; row order is not kept.

Genes (137): NEUROG3, STXBP5, CATSPERB, NAGA, C3orf22, SMG6, XXYLT1, CPAMD8, KIRREL3, MYH10, F11, F2, UROC1, SURF2, F5, OR4C6, FUT8, LIMS2, SELL, GRK5, PLCL1, HLA-C, RBPMS, TP53BP1, HHIPL1, PLRG1, ADK, HK1, RPRD2, ANGPT1, PROZ, STKLD1, LRP4, AP1M2, FADS1, ATP1B1, DAB2IP, SCARA5, CNBD2, A4GALT, EDEM2, GALNT2, NPPA, LIPH, AMBRA1, PEPD, DNM1L, COPZ1, SURF4, GBGT1, QSER1, DNM2, ZMIZ1, STAB2, ADAMTSL2, SELP, TSPAN15, KIFAP3, PIF1, ATG4D, TACR2, CNRIP1, STRC, KLKB1, GGT7, UQCC1, RALGDS, PNPLA3, VWF, ADAMTS13, MEGF11, MTCL1, NME7, EPHA3, DBH, MMP24, MED12L, CHD3, SERPINA1, GP6, ATXN2, RASIP1, CYP4V2, DHX16, SLC2A6, ATP6V0D2, LRAT, C4BPA, CDH15, GDF5, PTPRN2, MED22, MYBPC3, PLCG2, NFIC, APOC1, ST18, SURF6, MR1, FGB, FADS2, REXO4, FGG, ABCA6, THBS2, NCALD, GNPTG, IQGAP2, MYMK, CYP27C1, ZFPM2, FAM168A, LMOD1, PROCR, PROC, CPNE8, ROBO2, MYH7B, MAP3K2, PLCE1, F10, ABO, RGS3, DAGLA, DPT, SLC44A2, PSORS1C1, TRPC4AP, SIX5, DCHS2, TRIM58, FGA, SPG11, CARMIL1, CLEC4M, OBP2B, PLEK
Column: pone.0280657.s001.xlsx-Supplemental_Table_S1-Gene_Locus
Caption: the algorithm outlined above to create a weighted 273-variant GRS for this report (see **S1**)  (XLSX)  Click here for additional data file

Paper: PMC9886242
